Paper: PMC10965666
Source: Rummagene, which extracts columns of genes from supplementary tables. Genes are given as human symbols even where the study used another organism, and not in the table's order.

Column: Table_1.docx-0-Gene
Genes (10): MPL, KMT2C, IDH1, ECT2L, CEBPA, STAG2, EZH2, NOTCH2, ETV6, PTPN11

Column: Table_1.docx-1-Control_ID
Genes (6): C4A, C5, C2, C7, C6, C3
